Gene lists read by software from the paper's tables and supplementary files (Rummagene). Names were converted to human gene symbols, whatever the organism studied; row order is not kept.

Genes (16): ADGB, CAPN1, CAPN10, CAPN11, CAPN12, CAPN13, CAPN14, CAPN15, CAPN2, CAPN3, CAPN5, CAPN6, CAPN7, CAPN8, CAPN9, CAPNS2
Column: cells-14-01253.nxml-Table_1-Gene

Paper: PMC12384584
